Paper: PMC10083882
Source: Rummagene, which extracts columns of genes from supplementary tables. Genes are given as human symbols even where the study used another organism, and not in the table's order.

Column: lupus-2022-000799.nxml--Selected_genes
Caption: into applicable gene signatures represented by the selected genes.18 The genes are listed in **table 2**  Overview of genes and cytokinesIFI44IFIT1IFIT3Ly6eMxAPSMB9ISG20NCOA7SP140TAP1DEFA4BPIDEFA3/DEFA1CEACAM8CEACAM6IGJTXNDC5
Genes (15): BPI, CEACAM6, CEACAM8, DEFA4, IFI44, IFIT1, IFIT3, ISG20, JCHAIN, MX1, NCOA7, PSMB9, SP140, TAP1, TXNDC5
